Paper: PMC10806268 (part 141 of 167)
Source: Rummagene, which extracts columns of genes from supplementary tables. Genes are given as human symbols even where the study used another organism, and not in the table's order.

Column: mmc5.xlsx-h_all_v2022_1_Hs_symbols-Unnamed_798
Genes (204): AAAS, ABCC8, ABI3, ACTL6A, ACVR2B, ADAMTS2, ADGRG1, ADIPOQ, ADIPOR2, AJAP1, AMIGO1, APOBEC3B, ARF6, ARHGAP11B, ARID4B, ARMC9, ATP1A1, ATP1A2, BAX, BCL3, BET1L, BMP4, BOK, C1QA, C21orf91, C4BPA, CA9, CACNA2D3, CACNB2, CAMKK1, CAMSAP3, CBFB, CBX8, CCL3L3, CD1C, CD6, CD81, CD82, CDCA7L, CDK10, CDK12, CELSR1, CHRFAM7A, COA1, COLEC11, CXCR4, CYTH3, DAZ2, DEGS1, EEFSEC, ELAC1, EPCAM, ERAP1, EZR, FBXO11, FGF21, FOXD4L4, GATB, GEMIN4, GID4, GNPTAB, GPR68, GRXCR2, GTF2H5, H4C4, HDAC7, HGS, IL4, IRF3, ITGA7, KAZALD1, KEAP1, KIR2DL1, KIR2DL4, KLF10, KLHL31, KLK14, KMT2E, LIG4, LOXL2, LPL, MAGEA12, MAGOH, MASTL, MDM2, MEAF6, MECP2, MED7, MEN1, MFAP2, MFGE8, MIA2, MIB1, MINK1, MRPL19, MRPL33, MSX2, MYCBPAP, MYO9A, NEDD9, NGF, NKD2, NLRP12, NOD2, NOS1, NPHP1, NR3C2, NRN1, NSD2, NSG2, NTF4, OAT, OAZ2, OBSCN, OPRK1, OR4F16, OR8B3, PAK1, PAM16, PCK1, PCNT, PDGFB, PGLYRP1, PINX1, PLA2G2A, PLPP1, PNP, PNPLA8, PPT1, PRKACA, PRKCB, PRKCD, PRKCI, PRRX1, PSME1, PSMG2, PTEN, PTGER4, PTGFRN, PTGIS, PTPRC, PTPRN, PWWP3A, RAB13, RAB2B, RAN, RARG, RBM39, RCE1, RDX, RIC1, RIF1, RLBP1, RORC, RPL24, RPL3, RS1, SAP130, SCGB1A1, SETD2, SHH, SLC1A1, SLC25A1, SLC30A1, SLC44A2, SLFN12, SMAD3, SMAD4, SMAD6, SMOC2, SP1, SPARC, SPI1, SPINK14, SPTBN2, STMN4, SYK, TAF12, TBL1XR1, TBXA2R, TBXAS1, TDG, TEK, TGFB2, TGFB3, TLR10, TNNI1, TPD52L1, TPT1, TPTE, TRIM33, TSSK3, TTC21B, TUT7, UGT1A1, WASF1, WNK1, WNT1, WNT10B, ZAN, ZNF300, ZNF71, ZP3, ZYX

Column: mmc5.xlsx-h_all_v2022_1_Hs_symbols-Unnamed_799
Genes (201): ABCC10, ABCD4, ACADSB, ADAM17, AK3, ALPK1, ANGPT4, ANTKMT, AP4M1, ARHGEF5, ARL6, ARNT, ARRB1, ATG5, ATP1A2, ATP1A3, ATP6V0D1, AXL, BAG4, BAX, BCL2, BCR, BLM, BTBD10, C3, CACNA1F, CACNB3, CAMK2D, CAMK2N1, CLEC6A, CPLANE2, CSDE1, CTIF, CYTH2, DCTN4, DGKD, DLG5, DMAP1, DNAJC17, DNAJC27, FCHSD1, FGF22, FUBP3, GBA2, GDA, GPHB5, H2BC7, HAUS7, HIVEP3, HMBOX1, IL20, IL33R, INPP5K, IRF4, ITGAM, KCNA1, KIF11, KIF15, KIF20B, KIR2DL3, KIR3DL1, KLF4, LHX8, LMBR1, LOX, LRFN4, LRP1, LRP8, LYPD1, MACROH2A1, MAEL, MAGEB1, MAN1A1, MAP2K4, MAZ, MDM4, MEF2A, MELTF, MET, MIA2, MLPH, MT3, MTDH, MYO18A, MYOC, NDEL1, NEO1, NGFR, NGRN, NOS2, NPHS1, NPY5R, NTRK1, NUP133, NUP155, NYX, OGDH, OLR1, OPRL1, OPRM1, OR11H12, OR8A1, OVOL2, PAK1, PCDHB13, PDGFRA, PDXK, PDYN, PFKFB1, PHPT1, PKN1, PLA2G5, POLR2H, PPCS, PPFIA3, PPP1CA, PPP1R8, PRKACB, PRKCG, PSME2, PTGFR, PTK7, PTPRN2, RAD51, RARRES2, RB1CC1, RBM38, RBPJ, RET, RHOJ, RIPOR2, RNASEL, ROCK1, RPL3L, RPLP2, RUVBL1, RYK, RYR1, SCN3B, SERPINF1, SH3RF1, SHMT1, SLC12A5, SLC1A3, SLC4A2, SLC7A5, SLIT2, SMAD3, SMAD4, SMAD6, SMAD7, SOCS1, SOHLH1, SOX18, SOX9, SPACA1, SPG11, SPINK2, SPP1, SRC, SRP9, STC2, SURF4, SYT1, SYT17, TAF13, TAF9B, TDO2, TDP2, TEP1, TFRC, TGFB3, TGFBR1, TIGAR, TLR2, TMEM106B, TMEM63C, TMIGD3, TNFSF18, TNNI2, TRAF3, TREM2, TRIM48, TRIM56, TSC1, UBASH3B, UBE2Z, UMOD, USP42, VPS36, WARS1, WDPCP, WDR18, WNT1, WNT2, WNT5A, WT1, XBP1, YEATS4, ZC3H12A, ZNF304

Column: mmc5.xlsx-h_all_v2022_1_Hs_symbols-Unnamed_800
Genes (201): ACVR1, ACVRL1, AICDA, AJUBA, ANXA8, ARFGEF3, ARHGEF10, ARHGEF2, ARL2, ARRB2, ASIC1, ATF1, ATP12A, ATP1A1, ATP1A3, ATP1B2, ATP2A2, BARX1, BDNF, BIN2, BMX, BORA, BORCS8-MEF2B, BTC, BTK, CACNB4, CAV1, CC2D2A, CCAR1, CCNL1, CCNL2, CD1D, CD7, CFAP43, COLEC11, CTSA, CYP4F2, CYTH1, DCAF6, DCSTAMP, EFHC2, ENPP1, ERGIC2, FASTKD5, FCHSD1, FEZ1, FGF23, FOXK2, FSD1, FZD5, GATAD2B, GDE1, GHRL, GMFG, GPBAR1, GPR179, H3C7, HECW2, INPP5K, IRAG2, IRF5, ITGAV, JPH2, JUN, KCNA2, KIFC1, KIR2DL4, KITLG, KLRB1, KLRC4, LARP7, LHX2, LIN28A, LRP4, LTBR, LYPD6B, MAGEB2, MAGOHB, MAN2A2, MAP3K7, MC1R, MCPH1, MECP2, MIIP, MKKS, MKLN1, MKNK1, MMP12, MYB, NCAPG, NFATC4, NLRC4, NOLC1, NOS3, NTRK2, NUP155, OGG1, OPRM1, OR6C1, ORAI2, OSBP, PAK2, PAN2, PARD3, PC, PCM1, PCYT2, PFKFB1, PFKL, PIEZO1, PKN2, PLAAT1, PLAT, POU1F1, PPP1CC, PPP4R3A, PRKCD, PROK2, PSMG1, PSPC1, PTGIS, PTGS2, PTK2, PTPRS, PYCARD, RALB, RASA1, RBBP4, RENBP, RFC4, RHOJ, RNASE8, RNF26, RNF7, ROR2, RPL22, RPL3, RPL4, RYR2, SCIN, SEC16B, SHC4, SHMT2, SLC25A21, SLC30A2, SLC4A3, SLIRP, SLIT2, SMAD1, SMAD9, SOX10, SPDYE14, SPP2, SPTA1, SPTBN4, SPTLC2, SRD5A1, SUPT20H, SVOP, SYT4, TAL1, TANGO6, TAOK3, TGFB1, TGFBR1, TGM2, TH, TLR3, TMEM165, TNKS, TNNI3, TNRC6C, TOMM40L, TRA2B, TRAF2, TRAF6, TRIM14, TRIM25, TRPM8, TSC2, TTBK1, TTR, TUBA4B, TUBB1, TUBD1, TXNDC2, UBXN1, USO1, USP4, USP45, WAS, WNK4, WNT10B, WNT4, WNT5A, XPO1, YWHAH, ZCCHC8, ZFP36L1, ZNF429, ZNF462

Column: mmc5.xlsx-h_all_v2022_1_Hs_symbols-Unnamed_801
Genes (200): ACHE, ADGRB1, AFAP1L2, AGK, AKIRIN2, ARHGAP22, ARHGEF10, ARSB, ASIC1, ASIC2, ATP1A3, ATP1A4, ATP8B1, BCAR1, BCHE, BMAL1, BMP5, BPIFB1, C4BPB, CACNG1, CASK, CASP1, CAV2, CBL, CCNG1, CD1E, CD8A, CDKN2AIP, CEP63, CHMP6, CHRNA9, DDX21, DERL1, DPF3, EPS8L3, FCRL2, FGF3, FOSL1, FOXP2, FXYD2, GAL, GDF5, GJC2, GUF1, H2AC4, IMPA1, IRF7, ISG15, ISY1, ITGAX, KCNA3, KCNIP4, KIF18A, KIF25, KIR2DS1, KLRC1, KMO, KMT2C, LAMTOR3, LRIG2, LRP1, LRP6, LRP8, MAGEB3, MAN2A1, MAP1A, MARK4, MCL1, MEF2C, MICAL2, MID1, MIF, MNT, MRPL47, MRTFA, MTARC1, MTMR9, MYC, MYOCD, NAB1, NARS2, NDUFA13, NFE2L2, NKX6-1, NLGN2, NLGN3, NRCAM, NTRK3, NXN, OAS1, OPA1, OR1D2, OR4F21, OR6C75, OR6N2, OXA1L, PAK3, PARG, PBRM1, PCCA, PDE4B, PDXP, PENK, PFKFB2, PFKM, PHF10, PHIP, PIAS4, PIK3R3, PLAU, POLR2L, POU2F1, PPP4R3B, PRDX2, PRKCH, PRKD1, PRKN, PRM1, PRR5L, PRSS23, PTGIS, PTPN1, PUM3, RABL6, RASSF9, RB1, RCC1, RHOT2, RHOU, RND2, RNF5, ROBO1, ROM1, RPF2, RPL3L, RPL5, RPS3, S100A6, SAA1, SAG, SAP30L, SERPINF1, SFRP1, SHANK3, SLC22A11, SLC30A3, SLIRP, SMAD2, SMAD7, SOCS3, SOX11, SPDYE14, SPOCK2, SPRR2A, SRC, SRD5A2, SRPRB, SUFU, SYAP1, SYK, TAL2, TBK1, TBPL1, TBX1, TBX2, TERF1, TGFB1I1, TGFBR2, THBS1, TIMM50, TLR2, TLR4, TNNT1, TP63, TRAF4, TRAF6, TRERF1, TRIM25, TRIM48, TRPA1, TRPV5, TSG101, TUBE1, USP1, VPS33A, WDR77, WNT1, WNT16, WNT6, WNT7B, XBP1, ZBTB34, ZCCHC8, ZDHHC3, ZFP36, ZFP36L2, ZNF350, ZNF445, ZNF541, ZRANB1

Column: mmc5.xlsx-h_all_v2022_1_Hs_symbols-Unnamed_802
Genes (203): ABCE1, ABHD17C, ADGRB1, AKR1C3, AMOTL2, ANGPTL4, ANKZF1, ARID1B, ARNT, ASGR1, ASH1L, ATG12, ATP12A, ATP1B1, ATP5F1A, ATP6V0E1, BAG3, BAG6, BAK1, BGLAP, CA9, CADPS, CALM2, CAMK1, CAMK2A, CASK, CBLB, CBX8, CD14, CD274, CD47, CD80, CD8B, CDC20, CDC23, CLDN11, CNTN2, COG7, CORO7, CXCL9, DAZ4, DCXR, DGKZ, DHX58, ELOVL5, EOLA1, FAM53C, FGF23, FGF4, G2E3, GABRQ, GDPD5, GPR137B, GRB2, GREM2, H2BC10, HAP1, HS6ST1, IKBKG, IMPA2, INPP5K, ISG20, ITGB1, KCNA4, KCNT1, KIF18A, KIF22, KIR2DS5, KLRC2, KNL1, LAPTM5, LMNA, LRFN3, LRP4, LRPAP1, LYN, MAGEA3, MAGEB4, MAOB, MAP1B, MAP3K5, MAPKAPK3, MARS1, MAVS, MECP2, MEF2D, METTL8, MID1IP1, MIF, MIF4GD, MKKS, MLST8, MYCL, NAB2, NDUFAF1, NFE2L2, NGF, NOL3, NOTCH1, NPM1, NT5E, NUP93, OAS3, OR5B3, OR6C76, OR6K2, OSTC, OTULIN, OXCT1, PAK2, PALM, PARP9, PAWR, PCCB, PDGFRB, PDPK1, PER1, PFKP, PFN2, PHF23, PIGA, PLAUR, POLR1C, POU2F2, PPM1F, PPP1R9A, PPP3CA, PRKCA, PRKCE, PRKCI, PRM2, PRTN3, PSMD1, PSRC1, PTCD3, PTGS2, PTPN2, RAF1, RANGAP1, RBM8A, REL, RGPD5, RHBDF2, RNF111, RNPC3, ROBO2, ROR2, RORB, RPL4, RPL6, RPS6, RXFP1, S100A9, SASH3, SEC24C, SEC24D, SETMAR, SHROOM3, SIAH1, SLBP, SLC22A2, SLC30A4, SLC39A10, SLC6A4, SLMAP, SMAD3, SMPD1, SPATC1L, SPTAN1, SRC, SRF, STAM, STK16, STK17A, SYT1, TAP1, TAPBP, TBL1XR1, TEK, TERF2, TESPA1, TGFB2, TGFBR3, THPO, TNFRSF1A, TNNT2, TRIM33, TRPC5, TRPV2, TTLL4, TTPA, TWIST1, USP9X, VCP, WLS, WNK1, WNT10B, WNT5A, WNT7A, XG, YEATS2, ZNF233, ZNF705A

Column: mmc5.xlsx-h_all_v2022_1_Hs_symbols-Unnamed_803
Genes (199): ABCB11, ACO1, ACO2, ACTN4, APH1A, APOBEC3G, APOM, ARHGEF10, ASGR2, ATP1A4, ATP1B2, ATP2A1, ATP5IF1, AVEN, BABAM2, BMAL1, BMP6, BPI, BRAF, BRCA1, BRCA2, BRME1, CACNA1S, CAMK1, CAMSAP3, CAPN3, CCRL2, CD19, CD4, CD86, CDC23, CDK13, CDK14, CDON, CEP70, CH25H, CHD7, CHMP1A, CHST6, COPS3, CROCC, CUL5, CXCL1, DDR2, DDX54, DET1, DNAJB12, DOCK10, DRC9, ELOVL7, EVL, FBXL15, FCN3, FGF5, FRMD7, GNG13, GRHL3, H2AC6, H4C1, IMPACT, IMPDH1, IQCB1, IRF2BP2, ISL1, ITCH, ITGB1BP1, ITGB2, KCNA5, KCNAB1, KCNH7, KIR3DL1, KLRC3, KMT2A, KRAS, LEF1, LILRA6, LIPT1, LRP6, LTA, MAN1A1, MAP1A, MAP1B, MAP2, MAP7D3, MAX, MEF2C, MEIS1, MET, MKKS, MLF1, MTA3, MTPAP, MUC13, MYF5, NAGLU, NBAS, NDEL1, NGFR, NIPAL3, NLK, NOLC1, NOS1AP, NPY, NRIP1, NUAK1, OR2T7, OR6C70, OR9K2, OVGP1, P2RX7, PALS1, PAM, PAN2, PBK, PGAM1, PGF, PHF14, PIGC, PITPNM1, PKN2, PLCG1, POU3F1, PPP4R4, PTGIR, PTGS2, PTH, PTK6, RADIL, RAP1A, RARA, RBP4, REEP2, RELA, RGL2, RIN2, RNF103, RNF20, ROCK1, RP1, RPL5, RPL7, RPS27, RPS6KA1, RTN4, S100B, S1PR2, SCN1A, SELENOK, SELENOS, SEMA6A, SEMA7A, SFPQ, SFRP2, SIAH2, SLC25A22, SLC2A4, SLC2A9, SLC8B1, SLF1, SLPI, SMAD4, SMPD2, SNX6, STIM2, SUV39H2, SYNGR1, TACR1, TARBP2, TBX2, TERT, TFPI, TGFBR1, TGM1, TIAL1, TMEM43, TNF, TNFRSF11B, TNFSF11, TNNT3, TNXB, TRAPPC4, TRIM25, TRMT1, TTK, TUBG1, TWIST1, TXLNG, UBB, UBC, ULBP3, URI1, VIM, WNT7A, WNT7B, XBP1, XRCC5, YARS2, ZNF506, ZNF691

Column: mmc5.xlsx-h_all_v2022_1_Hs_symbols-Unnamed_804
Genes (204): ACHE, ACTL6B, ACVRL1, ADTRP, AHNAK, ARNT, ARRB2, ARRDC3, ATP1B1, ATP2B4, BACH1, BCL2, BCR, BIRC6, BMI1, BMP7, BRAF, BRCC3, C1QBP, CACNA1S, CACNA2D1, CAMK2B, CASP6, CCNB3, CD6, CDT1, CLRN2, CNOT12, COLQ, CSRP3, CXCL2, CYBC1, DDRGK1, DPP10, E2F8, EEFSEC, FGF6, FOXP3, GHRL, H2AZ1, H2BC4, H4C2, HGS, HIP1R, IMPDH2, INTS2, ITGA2, ITGB3, JUP, KCNA6, KDM4A, KIF14, KIR3DS1, KITLG, KLF7, KLRD1, LGR4, LMTK1, LRP5, LYAR, LYL1, MACIR, MAP1A, MAP1B, MAP3K10, MAP3K3, MAP4K2, MAP7D1, MAPT, MATR3, MAZ, MCTP1, MEIS2, METTL13, METTL14, MGAT1, MICAL2, MRC1, MYF6, NAP1L1, NCOA1, NDFIP1, NDUFA12, NDUFA13, NGF, NIN, NINJ1, NMB, NOTCH2, NPPA, NSD1, OASL, OC90, OMD, OR2L5, OR4N2, OR4Q3, ORM1, OTC, OVOL1, PCID2, PDE4DIP, PDGFA, PENK, PGAP1, PGF, PGGT1B, PGR, PIGF, PIGT, PLCG2, PLEKHA4, POR, POU3F2, PPCDC, PPP2CB, PRAMEF4, PRKACA, PRKCI, PRKCQ, PRKD1, PRKN, PROP1, PSD, PTPRD, RAB1A, RAB2A, RAP1B, RARB, RBM8A, RELB, RHOA, RIPK2, RNASET2, RNMT, ROCK2, RP2, RPAIN, RPL6, RPL7A, RSRC1, S100A12, SAR1B, SCIN, SCN1B, SCN2A, SELENON, SEMA3E, SFRP1, SFTPA2, SLC24A3, SLC25A14, SLC4A1, SMC1A, SNCA, SOCS6, SPAG16, SPDYE8, SPINK6, SPRN, SRI, SRSF11, SS18, SS18L2, SSTR1, TAL1, TAPBPL, TARS1, TBX1, TBXA2R, TET2, TFDP1, TGFB1, TGFBR2, THBS1, THRB, THUMPD1, TMEM129, TNFAIP3, TNIP2, TP53, TPM1, TRIP10, TTLL7, UBE2V1, UBE3A, UNC5A, USP29, USP7, USP9X, VARS2, VIP, VTCN1, WNT10B, WNT11, WTAP, XG, YES1, ZBP1, ZBTB41, ZC3H12A, ZEB1, ZMYND15, ZNF724

Column: mmc5.xlsx-h_all_v2022_1_Hs_symbols-Unnamed_805
Genes (198): ADAP2, ADGRB2, ALDH7A1, ARG1, ARRB1, ASAH2, ASH1L, ATP1B2, ATP1B3, ATP4B, B9D2, BAP1, BAX, CACNB1, CADPS, CALM3, CAPN6, CCDC88A, CD36, CD83, CDC14B, CDC42, CEP135, CHCHD10, CHD7, CHMP1B, CHMP7, CLIC3, CLIP4, CRIPTO, CRPPA, CX3CL1, CXCL3, CXCR5, CYP3A43, DCAF10, DPF1, DPM1, DRC7, EP400, EPB41L5, ETV3L, FBH1, FBXL12, FER1L5, FEZ1, FGF7, FIS1, FOXK2, FZD3, GTF2H5, H3C10, HAND1, HCN3, HES6, HIP1R, HPSE2, IDO1, INSIG2, ITGAL, ITGB4, KCNA7, KIT, KMO, LAMTOR3, LMO4, LRP8, LTB, MAFK, MAP3K11, MAP3K4, MAPT, MARS1, MAT1A, MBD1, MCOLN1, MGAT2, MGMT, MIEF1, MLLT6, MRPL19, MTMR9, MVB12A, NAP1L2, NGLY1, NHP2, NHS, NIN, NKX2-2, NOTCH3, NPR3, NUSAP1, OR2G3, OR4K2, OR4M1, ORM2, OXT, PAFAH1B1, PAGR1, PAWR, PDE6C, PDGFB, PDK1, PEX6, PHACTR2, PHB1, PHKA1, PIGH, PLA2G6, PLEKHG5, PLG, POU3F3, PPM1F, PRKAR1A, PRKCZ, PRKD1, PROX1, PSTPIP1, PTAFR, PTGS2, RAB3A, RAB6A, RAB7A, RAF1, RAP1GDS1, RARG, RASL11A, REST, RET, RNF14, RNF213, ROCK1, RPGR, RPL7, RPL8, RPS6KA5, S100A13, SCN2B, SEBOX, SLC34A1, SLC4A2, SLC50A1, SLCO4C1, SLFN12, SMAD5, SMG8, SOCS1, SORD, SPDYE10, SPTBN5, SRP14, SSTR2, ST14, ST18, STAT5B, STRADA, SUMO1, TAF9B, TARS2, TBC1D3, TBX15, TBX5, TCL1A, TFEB, TFRC, TGFBR2, THBS1, THRAP3, TLR2, TMEM14B, TMEM38A, TNFAIP6, TNK1, TNNI3K, TPH1, TPM2, TRIM24, TRIP12, TSPO, TUBAL3, TUT7, TXN, UNC13C, USP9Y, VCPIP1, VPS25, WEE2, WFS1, WLS, WNT11, WNT2B, WWOX, YES1, ZAP70, ZDHHC20, ZFHX3, ZFYVE28, ZNF589

Column: mmc5.xlsx-h_all_v2022_1_Hs_symbols-Unnamed_806
Genes (198): ACKR4, ACTN4, AKTIP, ANK3, ANKH, ARID4B, ARNT, ASAH1, ASCL3, ATF4, ATP10D, ATP1B3, ATP2A3, ATP8B1, ATRIP, AURKA, AXIN1, BBS7, BIRC7, BMAL1, BMPR1A, BPGM, BRCA2, BTG1, BTG2, C1QC, CACHD1, CACNB2, CASP8, CAV1, CDC73, CDH1, CEP44, CISD1, CLDN18, CLMP, CPEB4, CPNE6, CRIPTO3, DCAF5, DCDC2, DCSTAMP, DDI1, DHFR, DHRS7, DIP2B, DUOXA1, DYNLL1, FBXW4, FGF8, FZD4, FZD7, GABRQ, GDF5, GJC2, GPAM, GRP, HOOK1, HSD17B12, IFT20, INPP1, INSM1, IRS2, ITGAM, ITGB5, KATNBL1, KCNA10, KCNK5, KLRB1, KMT2B, KMT2E, KPNA3, LIN28A, MACROH2A2, MAGED1, MAP3K5, MAPKAPK2, MAPKAPK5, MARCHF7, MARK1, MAS1, MAT2A, MDFI, MGAT3, MPL, MS4A1, MXD1, MYOC, NKX3-1, NOS1, NOS3, NOVA2, NPM1, NR3C2, NUP58, NUP93, OLR1, OPN1SW, OPRD1, OR2G2, OR4Q2, OSGEP, OXA1L, OXTR, P2RX4, PAM, PAX6, PCYOX1L, PDE4DIP, PGPEP1, PHEX, PHF12, PHKA2, PIK3C2A, PIK3CA, PIWIL2, PKD2L1, PNPT1, POU3F4, PPP1R15B, PRKCQ, PSEN1, PTPN3, QKI, RAB3B, RAC1, RAD1, RALB, RAPGEF2, RARRES2, RASD1, RB1, RBX1, REEP2, RFX1, RHBDD1, RLN2, RNASEK, RNF7, RORA, RPL5, RPL7A, RPL9, RPS4Y2, RPS6KB1, SAA1, SCN9A, SDC2, SEH1L, SERPINF2, SHLD2, SLC8B1, SMAD6, SNCA, SPDYE6, SRSF5, SSTR3, STARD8, STC1, STPG1, SUZ12, TBC1D24, TCF4, TCOF1, TCP1, TGFB1, THBD, THBS2, THBS4, THOC5, TIMM50, TLR10, TLR3, TMEM107, TPI1, TPM3, TRIM46, TRIP11, TRNT1, TRPM8, TYRP1, UCHL1, ULBP3, USP17L1, VAPA, VPS35, WDR11, WDR19, WNK4, WNT1, WNT9B, XRCC5, ZAP70, ZBTB16, ZBTB7B, ZNF692, ZNF716, ZNF750

Column: mmc5.xlsx-h_all_v2022_1_Hs_symbols-Unnamed_807
Genes (196): AAAS, ABCB11, ABTB1, ACR, ACTL6A, ADAMTS12, ADGRG1, ANO8, ARFGAP1, ARG2, ARID4A, ATP6V1E2, BARHL1, BATF3, BDKRB1, BECN2, BLID, BMP1, BMPR1B, BRD2, C3, CACNB3, CASK, CCNI2, CD22, CDC14B, CDC73, CDH4, CELA2A, CEMIP, CEP72, CHD8, CHMP4C, CROCC, CTAGE15, CXCR4, DDA1, DDX27, DOCK8, DPF1, DPM2, E2F8, EIF2AK3, FGF9, FIZ1, FXR2, FZD9, GRHL3, GSN, H2AC25, HDAC4, HDGFL3, HEG1, HNF1A, IKBKE, IL33, INPP5K, INS, IRAK4, ITGAX, ITGB1BP1, ITGB6, KATNAL2, KCNB1, KCNH6, KL, KLRC1, KRT76, LDLRAD4, LOX, LRRC8A, LTF, LY6H, LYAR, LYN, MAD2L1, MATN1, MAX, MDM2, MEN1, MGAT5, MICALL2, MIF, MIF4GD, MMP8, MON1A, MPV17, MTSS1, MUL1, MYOD1, NBL1, NCKIPSD, NCOA3, NKX6-1, NOS1, NOS2, NOTCH1, NPHP1, NR4A3, OMG, OR2C3, OR4K13, OSBP, OXCT1, P2RX1, P2RX7, PDGFRA, PDK2, PDX1, PHKB, PI4KB, PIK3CB, PIP4K2A, PITX2, PLEKHG1, PLSCR1, PNPT1, POM121, POU3F2, POU4F1, PRAM1, PRKCZ, PRKDC, PRKN, PSEN2, PSMD13, PTN, PTPN1, PXN, RAB4A, RAC2, RALGDS, RB1, RFX2, RHOB, RNF43, RNGTT, RPE, RPE65, RPL10, RPL8, RPS27L, SCGB1A1, SCNN1A, SCO2, SDC4, SEMA3E, SERPINB9, SHH, SLC25A23, SLC25A31, SLK, SMAD9, SOCS2, SOD1, SPDYE10, SPIRE2, SSTR4, STAT3, STK10, STK4, STXBP1, SUFU, TEK, TEX2, THBS1, THPO, TIMM29, TK1, TLR1, TLR4, TOP2A, TPM4, TREML2, TRIB3, TRIP4, TSPO, UBA5, UBA52, UBB, UBR5, UCP3, USP40, USP8, VAMP8, VPS28, WNK3, WNT10B, WRAP53, WT1, ZBTB16, ZC3H12A, ZNF219, ZNF668, ZNF727, ZP3

Column: mmc5.xlsx-h_all_v2022_1_Hs_symbols-Unnamed_808
Genes (197): ADAMTS12, ADGRB3, AJUBA, ARHGEF11, ARID1A, AUH, AURKA, AZGP1, BECN2, BTNL8, CACNB4, CADPS2, CALCR, CAMK2A, CATSPERB, CAV3, CCNI2, CD14, CD27, CDA, CDKL3, CEP290, CHMP1A, CLDND1, COPB2, CXCL12, DAND5, DGAT1, DMAP1, DYNC1LI1, EHMT1, ENAH, ESPL1, EVI5, F11R, FANCM, FGFBP1, FOXB2, FURIN, FXYD2, GDF15, GID4, GPR63, HAND2, HDAC3, HECW2, HOOK1, HOOK3, HRH4, HS3ST6, IFT88, IL23A, INPP4A, IRF1, IRS2, ITGB1, ITGB8, KAT2B, KCNC1, KIDINS220, KIF18A, KLRC2, KRT1, LAPTM5, LRP2, LTK, LYN, MADD, MAF, MAX, MBL2, MBP, MCM8, MCU, MDM4, MEOX1, MET, MFHAS1, MGST2, MITF, MMP9, MORF4L2, MSH6, MTSS1, MYH14, MYOG, MYOZ2, NCAM1, NDUFA13, NHP2, NLRC5, NMB, NMI, NOS3, NPTX1, NPY, NR3C2, NSUN5, NTF3, ODAD4, OPCML, OR4K17, OSM, P2RX6, P2RX7, P2RY1, PARD6A, PDHX, PDK3, PHKG1, PIK3C2A, PIK3CG, PIM3, PKD2, PMAIP1, PMFBP1, POLR2A, POU4F1, POU4F2, PRKAR1A, PRKDC, PRUNE1, PSME1, PTGES2, PTPN2, PTPN3, PTPN6, RAB33B, RAB5A, RAB6B, RAC3, RANBP2, RAP2C, RBM38, REL, RFX3, RIPK1, RNASEK, RNF128, RPL11, RPL22, RPL38, RPL9, RPN1, RRAS, RUVBL1, SAV1, SBK1, SCNN1B, SEC61A2, SEPTIN7, SETD1A, SH3GL2, SIGLEC12, SKI, SLC39A7, SLC4A10, SLIT1, SMAD1, SNX7, SORL1, SP140L, SPA17, SPHK2, STAT3, STX1A, SULT1A3, SULT1E1, SYT7, TACSTD2, TCF3, TERF1, TERT, TF, THBS4, THOP1, THSD1, TIAL1, TIPE2, TK2, TLR6, TMEM126B, TOP2B, TPT1, TSPAN6, TST, UBA6, UBB, UBE2D1, UGCG, UIMC1, URI1, UVRAG, VKORC1, WNK2, XBP1, ZP3

Column: mmc5.xlsx-h_all_v2022_1_Hs_symbols-Unnamed_809
Genes (196): AARSD1, ACADVL, ACRBP, ACTG2, ACTL6B, ACTN1, AKAP4, ALMS1, APH1A, APPL2, ARHGAP31, ARHGEF17, ARID4B, ARR3, ASAH1, ASCL1, ATP2A1, ATRAID, AXIN2, BAG4, BAK1, BBS4, BLNK, C1QBP, CACNB3, CACNG1, CASP2, CAV1, CBL, CD28, CD34, CD83, CDKL5, CDS2, CEACAM1, CEP57, CFAP69, CKAP5, CLMN, CLTCL1, COPZ2, CRNN, CTR9, CTSO, CWC22, DDX54, DNAJA3, EFCAB7, EFTUD2, ELOVL4, EPPK1, EXOSC5, FGFBP2, FXYD2, GBP7, GGTLC3, GPR137B, HDAC7, ICE1, INPP5A, INTS8, IRF2, ITGB2, ITIH2, JPH3, KCNC2, KLRC3, KRT6A, LANCL2, LAPTM5, LRP6, LYN, MAFG, MATR3, MBP, MC4R, MCM2, MECP2, MEOX2, MFNG, MOS, MSH2, MUC13, MUL1, MVB12A, MYO15A, MYO1B, NCAM2, NCF1, NEURL1, NLRP12, NLRX1, NMBR, NOTCH2, NOX5, NTRK1, NUF2, NUP153, NUP214, OR4N5, OR5V1, P2RX7, P2RY1, PAEP, PDCL3, PDK4, PELI3, PER1, PER2, PHKG2, PIK3CA, PIK3R1, PIK3R3, PLA2G2A, PLA2G3, PLEC, PML, POU4F2, PPP1R12A, PPP2R5C, PRDM1, PRKAR1B, PRKCZ, PRKG2, PSME2, PTPN11, PTPN2, PTPN6, RAB11FIP1, RAB5B, RANBP2, RANGAP1, RELA, RFX4, RHEX, RNF135, RNH1, RPL10, RPL12, RPL26, RPN2, RPTOR, RREB1, SCNN1D, SCUBE1, SEPTIN11, SHB, SHKBP1, SHOX2, SLC11A2, SLC13A2, SLC38A1, SLC4A5, SLC7A10, SLIT3, SMAD2, SOS1, SOX6, STK3, STX19, STX3, STX7, SUPV3L1, TCF12, TDP2, TERF2, TESK1, TFAP2B, THY1, TIA1, TIAM1, TLE6, TMED5, TNF, TNFSF10, TNFSF11, TNIP3, TOX, TP53, TP63, TRAPPC4, TRIM56, TRPV4, TSR1, TUBB1, UBC, UBE2L3, UBE2R2, UGT8, VCP, VILL, XDH, XPO1, ZC4H2, ZFYVE9, ZSWIM4

Column: mmc5.xlsx-h_all_v2022_1_Hs_symbols-Unnamed_810
Genes (197): ADAM11, ADAM15, ADAM9, ALX4, ANAPC1, ANAPC10, ARRB1, ATP2A1, ATP6V0D1, ATP6V1F, ATP7A, BAK1, BDKRB1, BECN2, BLOC1S5, BMI1, BMPR2, BTC, C1QBP, CACNB4, CADPS, CAMK2B, CASP3, CAV3, CBL, CCAR2, CCDC3, CCL2, CCM2, CCT3, CD3E, CD80, CDC16, CDK5RAP2, CLDN20, CUBN, CYRIB, D2HGDH, DERL2, DGKZ, ELMO1, ENPP2, ERBIN, FAM110A, FGFBP3, FXR1, FZD5, GATA2, GDF3, GGNBP2, GIT2, GPHRA, GSDMD, H3C2, HRAS, HSPA14, IL33R, INPP5B, IQSEC3, IRF3, ITGB6, ITPK1, KCNC3, KDM2B, KIN, KLF4, KLRD1, KRT16, LRFN4, LRP5, MAIP1, MAK, MAP1S, MAP3K9, MAPK1, MBP, MCM7, MCM8, MDM2, MEF2A, MET, MGAT5, MID1IP1, MLH1, MPPE1, MSN, MSX1, NAP1L1, NCK1, NKX3-2, NME2, NOTCH3, NPPA, NR1H2, NR4A3, NRCAM, NTRK2, NUDT15, OBI1, OR11G2, OR13G1, OR2B2, P2RY1, P4HA1, PAFAH1B1, PARD6A, PDE4B, PF4, PIGA, PIGP, PIGT, PIK3CG, PIK3R2, PLA2G4A, PLS1, POU4F3, PPIG, PRKACA, PTEN, PTK6, PTPN11, RAB11FIP1, RAB6A, RAP1A, RASGRF2, RBM4, RELB, RFX5, RHOC, RIPK2, RNF125, RNFT1, ROCK2, RPL11, RPL13, RPL38, RPTOR, RSPH6A, RTEL1, RYK, SCNN1G, SEMA4G, SEPTIN11, SERPINE1, SHC1, SLA2, SLC25A46, SLC4A4, SLMAP, SMAD3, SMARCAD1, SMC1A, SNRPE, SNX9, SOCS5, SOS2, SPHK1, SPIRE1, SPRY4, STAM, STK11, STK4, STX4, SUGP1, SULT1A2, TAFA1, TAOK2, TCF15, TENT5A, TESK1, TFRC, TGFA, TIE1, TIMP1, TLR2, TMEM106B, TMEM38A, TMEM63A, TMUB2, TNF, TNFAIP1, TP53BP1, TRIM14, TRPV5, TTYH1, TUBB3, UBA1, UBE2N, UCHL5, VASH2, VDAC1, WDR12, YWHAZ, ZDHHC1, ZFP36, ZNF669, ZRANB2

Column: mmc5.xlsx-h_all_v2022_1_Hs_symbols-Unnamed_811
Genes (194): ABCB11, ACKR3, ADAM22, ADIPOQ, AICDA, AIMP2, AKAP5, ANGPT4, ARHGAP18, ARID1B, ARNT2, ARRB1, ATP2A2, BANP, BCKDHB, BCL6, BMP6, CALR, CAMK1, CCDC51, CCL3, CCL7, CD40, CD86, CDK5RAP1, CDK5RAP3, CIITA, CLDN11, CPLANE2, CRADD, CYB5R2, DDX47, DEPDC1, DGKI, DHX36, DNAJB9, DNAJC5, DNAL1, DPF2, EIF2B3, EMC4, EZR, FARP2, FCHSD2, FKBP6, FZD5, GMNC, GNPTG, H3C3, HAMP, IL20RB, INPP5K, INPPL1, IRF4, ITIH4, IVL, IYD, JAM3, KCNC4, KCNQ5, KITLG, KRT1, LTA, MAP1LC3B, MAP3K10, MAP9, MAPK1, MAPK3, MARCHF9, MARS1, MC4R, MDK, MDM4, MEF2C, MEIS3, MGAT4C, MRC1, MRNIP, MRS2, MSR1, MSX2, NAA10, NANOG, NAP1L2, NDN, NEIL3, NIBAN2, NIPA2, NKX2-1, NODAL, NOMO3, NOTCH4, NOX4, NPPA, NRTN, NTRK3, NXT2, OR11H7, OR12D3, OSMR, PAGR1, PAK1, PDGFRB, PFDN5, PGM2, PHF14, PIGC, PIGF, PIK3R1, PIN1, PLA2G10, PLA2G3, PLAUR, POLD4, POU5F1, PPARD, PRKAR2A, PRKAR2B, PROK2, PRPF40A, PTPN13, PTPRO, RAB11FIP3, RAB13, RAB3A, RAB7A, RABEP1, RAP1GAP, RHOA, RICTOR, RIOK3, RNF26, RPL12, RPL15, RPL23, RPS3, RRM1, RRM2B, RS1, S100A7, SESN2, SH3RF1, SHARPIN, SLC16A3, SLC25A20, SMAD4, SMYD3, SNAI2, SNAP23, SOX2, SPEF2, SPTBN4, SQSTM1, SRGAP1, STMN3, STXBP1, STXBP3, SULT1A1, SYTL3, TAF9, TBX4, TCF21, TF, TGFB1, TJP1, TLR3, TMED7, TMEM35A, TNF, TNFRSF11A, TNFRSF1A, TNFSF11, TNN, TNP1, TPD52, TRIM25, TRIM43B, TRIM66, TRIM67, TSC1, UBE2D3, UBE2J1, UBE2V1, ULBP2, UVRAG, VAMP8, VEGFD, VPREB3, YTHDF2, ZDHHC11, ZDHHC18, ZIC3, ZNF415, ZNF703

Column: mmc5.xlsx-h_all_v2022_1_Hs_symbols-Unnamed_812
Genes (198): ACSL5, ACTN2, ADAMTS1, ANKFY1, ANKRD27, AP1S2, ARID1A, ATAT1, ATF4, ATP2A2, ATP2A3, ATXN7, BAIAP2L1, BAX, BCL10, BMAL2, BOK, BSG, CCDC92, CCL11, CCL5, CCND1, CCNK, CD2, CD40LG, CDC16, CEP104, CLEC6A, CLN6, CLTRN, COLEC11, CSRP3, DAGLA, DCAF1, DCDC2, DDX27, DDX28, DERL1, DUOX1, EMC9, ENPP2, FCHSD2, FKBP10, FLG, FPGT, FZD1, G0S2, GCNA, GLIS2, GPR15LG, H2AC18, HECTD3, HEG1, HLTF, HYAL3, ICOS, IFT122, IL20, IL3, INSIG1, IRF5, IRS2, ITCH, ITK, JAG2, KCNAB1, LAMTOR3, LAPTM5, LMO4, LRFN3, LRFN4, LRRN3, LSM2, LTBR, LYAR, MAP3K11, MAP6D1, MAPK3, MAPK7, MAX, MCC, MCTP2, MDM2, ME1, MEAF6, MED14, MEIS2, MICAL1, MID1, MIGA1, MITF, MKKS, MLX, MOCS1, MRGPRG, MST1R, MTF1, MYLK3, NAPRT, NCR1, NDUFS2, NOS2, NPC1, NTF3, NUGGC, OR11H4, OR2B3, P4HB, PAFAH1B2, PAK1, PDXP, PDZD11, PFKL, PHACTR4, PIGH, PIK3R2, PIP4K2A, PNOC, POTEE, POU5F1B, PPP3CA, PRKG2, PTN, PTPN6, PTPRB, RAB27A, RAB28, RAB5A, RAP1GDS1, RDH5, REST, RHOBTB1, RNF135, RNF144A, ROR1, RPL13, RPL17, RPS4X, RRM2, RSF1, S100A11, S100G, SEC16A, SETDB1, SHANK1, SIGLEC5, SLAMF7, SLC25A22, SLC2A9, SLC39A13, SLC4A5, SLC8A2, SMAD2, SMAD3, SMAD5, SPMIP6, SRCIN1, ST8SIA2, STIL, STX11, STXBP2, STYXL1, SULT1A3, SYT1, SYTL4, TBC1D14, TBX1, TEX101, TFR2, TGFB1I1, TGFB2, TGIF2, TLL2, TLR4, TM6SF2, TMEM163, TOP1, TP53, TPO, TPR, TRAF6, TRPV2, TTN, TUBB8, TWIST1, UBE2V2, UBE2W, ULBP1, VEZF1, VIM, VMP1, VPS28, VPS51, VRK3, WWC2, ZC3H12A, ZNF335, ZNF804A

Column: mmc5.xlsx-h_all_v2022_1_Hs_symbols-Unnamed_813
Genes (196): ACSM3, ACTN2, ADIPOQ, AHNAK, ALKBH1, ALPK1, ASCL1, ATP7A, BACH2, BAG6, BAP1, BARD1, BCL2, BLK, BOLA2B, BTD, BTRC, CAMP, CARD11, CASP8, CBL, CBLN1, CCL19, CCP110, CD28, CD40, CD44, CD5L, CDKL3, CEP85, CHRNA10, CLEC2A, CNOT7, CSDE1, CSF2, CTDSPL2, CXCL12, CYB5R1, CYP4F12, DOCK7, DYNLRB2, DYRK4, EPB41L5, FBXO4, FBXW7, FLG2, FOXL2, FZD4, GAN, GID8, GRHL2, H2AC19, HDAC9, HES2, IL20, INSR, IRF6, IWS1, JAK1, JAK2, KCND1, KIF14, KPNA2, LHX9, LPXN, LTF, LUZP1, MAP3K15, MAPK3, MAPK7, MAPK8, MAVS, MAZ, MDFI, ME1, MECP2, MEFV, MEN1, MIF, MINK1, MMP2, MOCS2, MT1A, MTM1, MUC1, MUL1, MYOZ2, NAE1, NBL1, NCOA4, NIPAL2, NKAP, NME5, NOS3, NOX4, NPSR1, NPY5R, NR2E1, NRAS, NTF4, OR2J1, OR5AU1, OVOL2, P2RX6, PAFAH1B3, PAK2, PCOLCE, PDCD1LG2, PDCD5, PDE3B, PDPK1, PHB1, PIK3C2A, PIN1, PKD1, PLAAT4, PPARG, PPP1R9B, PRKAR2B, PRKCB, PRRX1, PSEN1, PSMD2, PTK2, PTPN11, PTPRC, PVRIG, RAB27B, RAC1, RCC1L, REG1A, RERE, RFX2, RHOBTB1, ROBO1, ROR2, RPL15, RPL18, RPS6KA1, SCN1A, SEC24D, SEPTIN3, SERPINB3, SERPING1, SIM2, SLC11A2, SLC24A1, SLC24A3, SLC44A4, SLX1B, SMAD3, SMAD4, SMAD6, SMARCC1, SMC6, SOCS1, SPACA1, SPATA22, SPC25, SPOUT1, SRCIN1, STK40, STXBP3, SUFU, SULT2B1, SYNPO2L, SYT1, SYTL5, TAOK1, TBX3, TCOF1, TFRC, TGFB2, TGFBR2, TLR2, TMA16, TNFSF8, TOP2A, TP73, TRAF6, TRERF1, TRIM24, TRIP10, TUBA4A, TYR, UBAP1, UBE3A, UVRAG, VIP, VMP1, WASHC3, WASHC5, XBP1, ZFYVE1, ZNF556, ZNF692

Column: mmc5.xlsx-h_all_v2022_1_Hs_symbols-Unnamed_814
Genes (198): ACP5, ACSBG2, ACTL6B, ADGRB1, AJAP1, ARRB2, ASB13, ASCL1, ATP2A3, ATP2B1, ATP5F1B, AUP1, BAX, BBS4, BET1L, BGN, BSG, BTG2, CALCOCO1, CALCR, CAMK2D, CAPN2, CARTPT, CCL21, CD276, CD6, CD80, CDC7, CDK16, CEACAM1, CHMP5, CIITA, CITED2, CLDN5, CLEC12B, CNOT3, COL5A3, CREG1, DDR1, DDR2, DEPTOR, DHX58, DYNLL2, DYNLRB1, FBXL15, FBXL17, FGF23, FIS1, FLT3LG, FOXJ2, FZD6, GARIN1B, GHRL, GPR153, GPRC5B, HAMP, HIF1AN, HIKESHI, HNF1B, HPS4, IFT140, IFT56, INPP5K, IRF7, ITM2A, JAK2, JARID2, KAT2B, KCND2, KCNK13, KCNQ4, KIF14, KNDC1, KRTAP9-7, LOXL3, LTK, MAFB, MAP3K5, MAPK8, MAPK9, MC1R, MDK, MED1, MEF2C, MEFV, MGARP, MLH1, MMP3, MOV10, MST1R, MT1B, MXI1, MYD88, MYL11, MYO3A, NDFIP1, NDUFA12, NEDD4, NEDD9, NSF, NTRK1, OPN4, OR2J3, OR4M2, PAK2, PAK3, PDCD1LG2, PDE5A, PDX1, PEG3, PHF20, PHF23, PIEZO2, PIK3C2B, PIP4K2A, PKD2, PLD1, POF1B, POU6F1, PRDM10, PRKCE, PTGS2, PTPN1, PTPRH, PTX3, RAB1B, RAB25, RAB5C, RAC2, RAD1, RAPGEF2, RASA1, REG1B, RFX3, RHEB, RND3, RNF121, ROBO2, ROPN1L, RORA, RPL17, RPL18A, RPS17, SCN9A, SEMA3F, SERPINE2, SETD1A, SETD3, SHFL, SIPA1L2, SIX1, SLC8A1, SMAD7, SMARCD3, SMPD1, SNAP29, SNRNP40, SNX4, SOCS2, SPINK1, SULT2A1, SYCP3, SYNGR2, SYT4, TACC1, TASL, TBC1D10C, TDG, TGFA, TGFB3, TGFBRAP1, THBS1, TIPE2, TLR3, TMEM38A, TOP2B, TPBG, TPGS1, TRIM24, TRIM4, TRMU, TRPM2, TSC1, TSPAN8, TUBA3C, TUBA3E, TYRP1, UBA5, UCN, ULK1, USP3, VAMP8, VCAM1, WASHC5, WDPCP, WNT1, ZNF415, ZNF614

Column: mmc5.xlsx-h_all_v2022_1_Hs_symbols-Unnamed_815
Genes (196): AAAS, ACP4, AIDA, AR, ARHGAP20, ARHGAP25, ARHGAP44, ARID4B, ARID5B, ARL5C, ASL, ATOH1, ATP2B2, ATP5F1D, ATP5IF1, BAIAP2L1, BBX, BCL10, BID, BST1, CALCR, CALD1, CAMK2G, CCL1, CCL19, CCNK, CD177, CD86, CDC45, CDH23, CDK17, CFLAR, CHMP5, CNOT12, CNTN2, CNTN5, DNER, EZR, FAT4, FBXL8, FOSL1, FRZB, FZD4, FZD7, GGTLC3, GHRL, GJA10, GREB1L, GTSE1, H2AC6, HERC6, HYAL2, IER3, IL19, IL27RA, IQGAP1, IREB2, IRX3, JAK3, JUN, KBTBD13, KBTBD6, KCND3, KCNK12, KLHL36, KMT2A, KMT5C, LCK, LEFTY2, LMNB2, LRIF1, LUC7L, LY6G6C, LYN, MAP3K10, MAPK13, MAPK9, MARCHF5, MDK, MECP2, MEP1A, MET, METTL14, MGAT5, MIB1, MITF, MKKS, MMP9, MSX1, MT1E, MYB, MYH9, MYOM1, NKX6-2, NOTCH1, NR1I3, NR4A3, NTN3, NTRK2, NTS, OR14J1, OR56B1, PAM, PAM16, PAWR, PCLAF, PCM1, PEX7, PI4K2A, PICK1, PIK3C2G, PIK3CB, PITX3, PLA2G1B, PLD2, PNMA1, PNPLA8, PODXL2, PPARA, PRDM1, PRKCG, PRKN, PSAPL1, PTBP2, PTK2, PTPN2, PTPRC, PTPRJ, PVR, PXDN, RAB1A, RAB5IF, RAB6A, RAB8A, RAC1, RAC3, RASGRF1, RELA, RFX4, RNF103, RNF115, RNF128, RNF5, ROCK1, RORB, RPL18, RPL19, SCIMP, SCN10A, SEMA3E, SETD4, SIX3, SIX4, SLC11A2, SLC23A1, SLC6A5, SLC8A3, SLU7, SMAD6, SMAD9, SMO, SNCB, SPATA9, SPINK2, SPX, ST6GALNAC5, SYNGR1, TAF1, TALDO1, TBKBP1, TEKT1, TERF1, TGFB1, THBS2, TLR4, TNF, TNIP2, TNKS, TOP3A, TP53INP1, TPD52L1, TRAF4, TRPM8, TSC1, TSPAN6, TUBB2A, TUSC3, UCP3, ULBP2, UTP6, VCP, VRK3, WNT5A, YEATS2, YTHDC2, YTHDF2

Column: mmc5.xlsx-h_all_v2022_1_Hs_symbols-Unnamed_816
Genes (199): ABCC8, ABHD10, ADAM9, ADCY10, AMIGO1, ARRB1, ASCL1, ASCL2, ASMT, ATP2B1, ATP2B3, ATP6V1D, BAG6, BAIAP2, BLTP1, BMP2, BTBD17, CALM1, CALM3, CAPG, CARS1, CASP1, CCL2, CCL21, CCNF, CDC42, CDK18, CDKL1, CDYL, CHMP6, CXCL6, DAGLA, DOCK6, ELOVL5, FBXO31, FGF23, FST, FYRD1, FZD8, GFI1B, GGH, GLRA3, GOLT1B, GPR68, H2BC4, HDAC9, HEG1, HERC3, HGS, HOPX, IMPACT, IQSEC1, IRS1, IRS2, ISL1, JUN, JUNB, KAT2B, KCNB2, KCNE1, KIAA0586, KMT2B, KRTAP4-8, LRFN3, LRP8, LRRC47, LY6G5C, MAF, MAP3K11, MAPK13, MAPK8, MECP2, MEF2C, MEN1, MEP1B, MID1, MNAT1, MT1F, MT3, MYBL1, MYO1D, NABP1, NCKIPSD, NECTIN2, NEFH, NELL1, NETO2, NFKBID, NKX3-2, NME5, NPY, NR1H4, NR2E1, NR4A3, NSUN5, NTRK3, NTSR1, OR10C1, OR4F6, OR8G3, P3H1, PANK2, PANX2, PAPPA, PAX5, PAX8, PCYT1B, PDGFC, PECAM1, PEX13, PHAX, PIK3C3, PIK3R2, PKD2, PKIA, PLAUR, PNLIPRP2, POFUT3, POM121L2, PPARD, PPIB, PPP4R4, PRKCI, PRKDC, PRKN, PTK7, PTPN11, PTPRO, PWP2, RAB13, RAB9A, RAC2, RAD21, RASGRF2, REN, RFX5, RHBG, RHOG, RMDN1, RORA, RORC, RPL18A, RPL21, RPL35A, RPS6KA5, SCNN1A, SDHD, SEC22B, SERPINE1, SERPINF1, SIRT6, SKI, SLC25A23, SLC25A40, SLC28A2, SLC9A1, SMAD7, SNAI1, SNCA, SNX4, SPATA16, SPINT1, STX18, TAFAZZIN, TAL2, TBC1D7, TBCD, TBX20, TCF7L2, TCL1B, TERF2, TET1, TGFB2, TGFBR1, TGOLN2, THBS4, THEMIS2, TIMELESS, TLR9, TMEM14C, TMSB4X, TNFAIP3, TNFRSF8, TNFSF4, TP53, TPR, TRAT1, TSLP, TUFM, UBQLN1, UGDH, ULBP1, USP47, USP7, VEGFA, VTCN1, WDR1, WNT10B, ZNF12
